Paper: PMC5249179
Source: Rummagene, which extracts columns of genes from supplementary tables. Genes are given as human symbols even where the study used another organism, and not in the table's order.

Column: pone.0170577.s002.docx-0-Gene
Caption: SYBR Premix Ex Taq (Takara Bio). The primer sequences of primers are shown in **S1 Table**  Primers used for real-time PCR.(DOCX)  Click here for additional data file
Genes (8): GAPDH, IL13, IL5, CYP26B1, CRABP1, ALDH1A1, GATA3, IL4
